Gene lists read by software from the paper's tables and supplementary files (Rummagene). Names were converted to human gene symbols, whatever the organism studied; row order is not kept.

Genes (638): ABRAXAS1, ADAMTS1, ADD3, ADI1, AEBP1, AFAP1L2, AFDN, AGRN, AGTRAP, AIF1, AIF1L, AIG1, AKAP12, ALKBH7, ANAPC16, ANK3, ANXA1, ANXA2, AP1M2, APLP2, APOA1, APOE, APRT, AQP3, ARF1, ARGLU1, ARHGAP24, ARHGAP28, ARHGAP29, ARHGAP5, ARHGEF12, ARHGEF3, ARL1, ARL3, ARMCX3, ARPC3, ATOX1, ATP13A3, ATP1A1, ATP1B1, ATP2C1, ATP5F1D, ATP5IF1, ATP6AP1, ATP6AP2, ATP6V0B, ATP6V1G1, ATRAID, B3GAT3, B4GAT1, BCAM, BCAP31, BEX1, BEX2, BEX4, BGN, BMP7, BSG, BST2, C19orf81, C1QTNF7, C1orf21, C5orf15, CADM1, CALR, CALU, CANX, CAPNS1, CAST, CAV1, CAV2, CAVIN2, CCBE1, CCN2, CCPG1, CCZ1, CD151, CD164, CD200, CD46, CD59, CD9, CDC50A, CDH2, CDH3, CDH6, CDK6, CDV3, CEBPD, CELF2, CELSR2, CETN2, CFL2, CGNL1, CHCHD5, CHCHD7, CHD7, CHST2, CIB1, CITED2, CKB, CLDN1, CLDN3, CLDN5, CLEC11A, CLEC18A, CLIC5, CLTA, CLU, CMTM6, CNDP2, CNTFR, COA8, COL18A1, COL1A1, COL4A1, COL4A2, COMMD8, COMT, COPZ1, COX14, COX17, COX20, COX5B, COX7A2L, CPD, CPEB4, CPVL, CPXM1, CRB2, CREB3L2, CREG1, CREM, CRIM1, CRYZ, CST3, CST5, CSTB, CTNNAL1, CTNND2, CTSB, CTSC, CTSD, CTSL, CTSZ, CTTNBP2, CTXN1, CXADR, CXXC4, CXXC5, CYBA, CYSTM1, DAAM1, DACH1, DAD1, DAG1, DAPL1, DCAF8, DCBLD2, DCDC2, DCUN1D1, DCXR, DDR1, DERL1, DEUP1, DLG2, DNAJB9, DNAJC15, DNAJC3, DNPH1, DOC2B, DPF3, DPPA4, DSC2, DSG2, DSP, DSTN, DUSP23, DUSP26, DYNLL1, DYNLT1, E2F3, EFNB1, EFNB2, EIF1AY, EIF3M, EMC10, EMID1, ENDOG, ENPEP, EPB41L5, EPCAM, EPHX1, EPS8L1, EPSTI1, ERI3, ERLEC1, ESAM, ESCO1, ETFB, EZR, F2R, FAM3C, FBXO21, FIS1, FKBP2, FMC1, FNDC3B, FOXC2, FOXD1, FOXD2, FOXP1, FRAS1, FREM1, FREM2, FRMD4B, FRY, FXYD1, FYN, GABARAPL2, GADD45A, GALNT2, GAREM1, GAS1, GAS6, GATM, GCSH, GINM1, GLIPR2, GNPDA1, GOLGA4, GOLGB1, GOLM1, GPC3, GPC6, GRN, GTF2H5, GUCY1B1, GULP1, H2AC25, H2AJ, HEPACAM, HEPN1, HERC2, HES4, HEY1, HEY2, HIPK2, HLA-A, HLA-DMB, HM13, HMGCS1, HMGN3, HMGN5, HOMER2, HOXD1, HS3ST3B1, HSBP1L1, HSP90B1, HSPA5, HTRA1, IARS1, ID3, ID4, IER3IP1, IFI16, IFI27L1, IFNAR1, IGFBP2, IGFBP4, IGFBP7, IL13RA1, IL1R1, INSIG1, ISYNA1, ITFG1, ITGA3, ITGA6, ITGB1, ITIH5, ITM2B, JAG1, JTB, JUP, KANK1, KAZN, KCNH2, KCNJ16, KDELR1, KIRREL1, KIRREL2, KLK6, KLRB1, KRT19, KRT8, KTN1, LAMA5, LAMB2, LAMC1, LAMP1, LAMP2, LAMP5, LAMTOR4, LAPTM4B, LBH, LEFTY1, LEPROT, LHX1, LIFR, LITAF, LMNA, LRP10, LRP2, LRPAP1, LRRC8A, LRRTM1, LTBP1, LYPD1, MAF, MAF1, MAFB, MAGI2, MAP1LC3B, MAPK10, MAPK6, MAT2A, MCC, METRNL, MGST1, MICOS13, MLXIP, MRPL41, MRPL57, MSI2, MSMO1, MSRB1, MT-CO1, MT-CO2, MT-CO3, MTHFD2L, MTR, MTRES1, MVB12A, MXRA7, MXRA8, MYDGF, MYEF2, MYH9, MYL12B, MYL9, MYOF, NAA38, NAV2, NBPF14, NCSTN, NDFIP1, NDNF, NDUFA12, NDUFA5, NDUFB2, NDUFB9, NDUFC1, NDUFV3, NEBL, NECTIN2, NECTIN3, NES, NEU1, NFE2L1, NHERF1, NHERF2, NIBAN1, NID1, NID2, NOTCH2, NOTCH3, NPC2, NPHS1, NPHS2, NPNT, NPR1, NPTN, NPW, NR2F6, NRGN, NRIP1, NRP2, NT5C, NTRK2, NUCB2, OAZ1, OCIAD1, ODC1, OGFRL1, OLFM3, OLFML2A, OSBPL1A, PABPN1, PAG1, PALLD, PALS1, PAPPA, PARD3B, PARD6B, PARD6G, PAWR, PAX2, PAX8, PBX2, PCBD1, PCDH9, PCP4, PDE4DIP, PDE6B, PDGFD, PDIA3, PDIA4, PDIA6, PDK3, PDLIM1, PDLIM2, PDLIM5, PELI1, PERP, PGAM2, PGLS, PHPT1, PIGP, PKM, PLA2R1, PLAC1, PLEKHA5, PLOD2, PLPP3, PLTP, PLXND1, PNKD, PODXL, PON2, PPIB, PPIC, PPP1CA, PPP1R16A, PPP1R1A, PPP1R9A, PPP2R2B, PRDX6, PRKAR2B, PRSS23, PSAP, PSMD8, PSME4, PTPN13, PTPRD, PTPRO, PTS, QPRT, RAB11FIP1, RAB13, RAB2A, RAB6B, RAB7A, RAD23B, RASSF8, RBFOX1, RBM47, RBMS1, RBPMS, RCN1, REEP3, REEP5, RERG, RFLNB, RHEB, RNF139, RNF181, ROBO2, RPN2, RPS27L, RRBP1, RTN3, S100A1, S100A13, S100A16, S100A4, S100A6, SARAF, SATB2, SBSPON, SCAF11, SDC2, SEC11C, SEC14L1, SEL1L, SELENOF, SELENOP, SELENOT, SEMA3B, SEMA6D, SEPTIN11, SEPTIN8, SERF2, SERINC1, SERINC5, SERPINB9, SESN3, SFRP1, SFXN2, SGK1, SGMS1, SIL1, SKAP2, SKP1, SLBP, SLC16A1, SLC16A10, SLC20A2, SLC25A26, SLC39A10, SLC48A1, SMCO4, SMDT1, SMIM30, SMS, SNCA, SORL1, SORT1, SOST, SPAG17, SPARC, SPATS2L, SPINT2, SPTAN1, SPTLC2, SQOR, SRGAP1, SRSF5, ST3GAL6, STK24, STMP1, STON1, STON2, STRBP, STT3B, STX7, STXBP3, SUCO, SYAP1, SYNGR2, SYT1, TAX1BP1, TBCA, TBXAS1, TCEAL2, TCEAL3, TCF21, TCIM, TCTN1, TESC, TET3, TFF3, TGFBR3, THRB, TIMM8B, TIMP3, TJP1, TLE1, TM7SF2, TM9SF3, TMBIM4, TMBIM6, TMCC3, TMED10, TMED2, TMED4, TMED9, TMEM106B, TMEM132A, TMEM14B, TMEM150C, TMEM178A, TMEM179B, TMEM205, TMEM266, TMEM50A, TMEM59, TNNI1, TNNT2, TNRC6C, TPM1, TPP1, TPPP3, TRABD2B, TRAM1, TRAM2, TRIB1, TRIM37, TRIM8, TSC22D1, TSEN15, TSPAN12, TSPAN2, TSPAN3, TSPAN5, TSPAN8, TST, TSTD1, TTYH1, TUBB4B, TXNIP, TXNL4A, TYRO3, UACA, UBE2G2, UBL3, UCP2, UNC5C, UQCR10, VAMP2, VAMP5, VAMP8, VAPA, VEGFA, WDR86, WNT2B, WT1, XBP1, YBX3, YPEL5, YWHAZ, ZBTB10, ZBTB20, ZBTB7C, ZC3H14, ZEB2, ZFP36L2, ZFTRAF1, ZNF770
Column: NIHMS1634620-supplement-3.xlsx-Cluster_4-gene
Caption: of endothelial, stromal and nephron clusters in all organoid conformations (Extended Data Figure 6A–C, **Supplementary Table 3**)

Genes (64): ADAMTS5, ADGRL2, ANOS1, B3GLCT, BCL11A, CNTN4, CNTN5, CPE, CSRNP3, CYTH3, DACT1, DCX, DLG5, DLX2, DLX5, DSEL, DYNC1I1, EBF1, EIF3F, ELK3, ENPP2, EPB41L2, FILIP1L, FLRT2, FRZB, GLIS3, GNAS, GRID2, HAND1, HOXA7, HOXA9, IFI44L, IRS2, KIFAP3, LHX9, LMO1, LRRC4C, MARCKS, MIER1, MPPED2, NCAM1, NFIA, NREP, PDE4B, PKDCC, PNRC1, PTGFR, PTGR3, PTH1R, RAP2B, S1PR3, SGIP1, SHOX, SHOX2, SLCO3A1, ST6GALNAC3, TAFA2, TBX15, TFAP2A, TLE4, TSHZ1, TSHZ2, WNT5A, ZNF462
Column: NIHMS1634620-supplement-3.xlsx-Cluster_5-Unnamed_0
Caption: of endothelial, stromal and nephron clusters in all organoid conformations (Extended Data Figure 6A–C, **Supplementary Table 3**)

Genes (103): ADAMTS5, ADGRL2, ANOS1, B3GLCT, BCL11A, BOC, CAPN6, CFH, CNTN4, CNTN5, COL1A2, COL5A2, CPE, CRABP1, CRLF1, CSRNP3, CSRP2, CXCL12, DACT1, DCX, DLG5, DLX5, DSEL, DYNC1I1, EBF1, EBF3, EIF3F, ELAVL2, ELK3, ENPP2, EPB41L2, ETV1, FILIP1L, FLRT2, FRZB, FZD8, GAS2, GLIS3, GNAS, GRID2, GRP, HAND1, HOXA10, HOXA7, HOXA9, HOXD9, IFI44L, IRS2, JARID2, KCTD12, KIFAP3, LHX9, LMO1, LRIG3, LRRC4C, MAB21L1, MAB21L2, MARCKS, MECOM, MIER1, MPPED2, NBEA, NCAM1, NFIA, NOVA1, NREP, OPRK1, OSR1, PALMD, PCDH10, PDE4B, PEG10, PKDCC, PNRC1, PRRX1, PTGFR, PTGR3, PTH1R, RAP2B, RND3, RPS11, S1PR3, SERTAD4, SFRP2, SGIP1, SHISA3, SHOX, SHOX2, SLCO3A1, SPOCK1, ST6GALNAC3, TAFA2, TBX15, TES, TFAP2A, TLE4, TMEM59L, TSC22D1, TSHZ1, TSHZ2, WNT5A, ZFHX4, ZNF462
Column: NIHMS1634620-supplement-3.xlsx-Cluster_5-gene
Caption: of endothelial, stromal and nephron clusters in all organoid conformations (Extended Data Figure 6A–C, **Supplementary Table 3**)

Genes (294): ALYREF, ANAPC11, ANLN, ANP32B, ANP32E, ARHGAP11A, ARL6IP1, ASF1B, ASPM, ATAD2, ATAD5, AURKA, AURKB, BANF1, BARD1, BAZ1B, BIRC5, BLM, BRCA1, BRCA2, BRIP1, BUB1, BUB1B, BUB3, C21orf58, CALM2, CARHSP1, CBX1, CBX5, CCDC14, CCDC34, CCNA2, CCNB1, CCNB2, CDC20, CDC25C, CDCA2, CDCA3, CDCA4, CDCA5, CDCA8, CDK1, CDK4, CDK5RAP2, CDKN3, CDT1, CENPA, CENPE, CENPF, CENPH, CENPK, CENPL, CENPM, CENPN, CENPU, CENPV, CENPW, CEP135, CEP55, CEP78, CHAF1A, CHEK1, CIP2A, CKAP2, CKAP2L, CKAP5, CKS1B, CKS2, CLSPN, CMC2, CNTLN, COMMD4, COX8A, CPAP, CSE1L, CTCF, DBF4, DDX39A, DEK, DEPDC1, DHFR, DIAPH3, DLGAP5, DNAJC9, DNMT1, DSN1, DTL, DTYMK, DUT, E2F7, E2F8, ECT2, EMP2, ERH, ESCO2, EXOSC9, EZH2, FABP5, FAM111A, FANCD2, FANCI, FBLN1, FBXO5, FDPS, FEN1, FOXM1, G2E3, GGH, GINS2, GMNN, GTSE1, H1-1, H1-10, H1-2, H1-3, H1-4, H1-5, H2AC11, H2AC12, H2AC20, H2AX, H2AZ1, H2AZ2, H2BC9, H3C2, H4C3, HAT1, HELLS, HIRIP3, HJURP, HMGB1, HMGB2, HMGB3, HMGN1, HMGN2, HMGXB4, HMMR, HNRNPA2B1, HNRNPAB, HNRNPD, HNRNPH3, HNRNPR, IDH2, IFT25, INCENP, ITGB3BP, JPT1, KIF11, KIF14, KIF15, KIF18A, KIF20A, KIF20B, KIF22, KIF23, KIF2C, KIF4A, KIFC1, KNL1, KNSTRN, KPNA2, LBR, LDHA, LIG1, LMNB1, LMNB2, LSM3, LSM4, LSM5, MACROH2A1, MAD2L1, MAGOHB, MCM10, MCM7, MELK, MGME1, MIS18A, MIS18BP1, MKI67, MMS22L, MND1, MRPL51, MXD3, MYBL2, MZT1, NASP, NCAPD2, NCAPG, NCAPG2, NCAPH, NDC80, NEIL3, NEK2, NSD2, NSMCE4A, NT5DC2, NUCKS1, NUDT1, NUF2, NUP62, NUSAP1, ORC6, PBK, PCLAF, PCNA, PDS5B, PHF19, PHGDH, PIF1, PIMREG, PLK1, POLD3, PRC1, PRKDC, PRR11, PSIP1, PSMC3, PSRC1, PTGES3, PTMA, PTPN2, PTTG1, PXMP2, RACGAP1, RAD21, RAD51AP1, RAN, RANBP1, RFC1, RFC2, RFC3, RFC4, RPA3, RPL39L, RRM1, RRM2, RTKN2, SAE1, SEPTIN10, SGO1, SGO2, SIVA1, SKA1, SKA2, SKA3, SMC1A, SMC2, SMC3, SMC4, SNRNP40, SNRPB, SNRPD1, SNRPD3, SNRPG, SPAG5, SPC24, SPC25, SPDL1, SRSF10, SRSF2, SRSF3, SRSF7, SSRP1, STMN1, SUPT16H, SYNE2, TACC3, TK1, TMEM106C, TMEM97, TMPO, TMSB15A, TOP2A, TPX2, TROAP, TTF2, TTK, TUBA1B, TUBA1C, TUBB, TYMS, UBE2C, UBE2S, UBE2T, USP1, VRK1, XRCC2, XRCC5, YBX1, YEATS4, YWHAH, ZNF519, ZNF93, ZWINT
Column: NIHMS1634620-supplement-3.xlsx-Cluster_6-Unnamed_0
Caption: of endothelial, stromal and nephron clusters in all organoid conformations (Extended Data Figure 6A–C, **Supplementary Table 3**)

Genes (297): ALYREF, ANAPC11, ANLN, ANP32B, ANP32E, ARHGAP11A, ARL6IP1, ASF1B, ASPM, ATAD2, ATAD5, AURKA, AURKB, BANF1, BARD1, BAZ1B, BIRC5, BLM, BRCA1, BRCA2, BRIP1, BUB1, BUB1B, BUB3, C21orf58, CALM2, CARHSP1, CBX1, CBX5, CCDC14, CCDC34, CCNA2, CCNB1, CCNB2, CDC20, CDC25C, CDCA2, CDCA3, CDCA4, CDCA5, CDCA8, CDK1, CDK4, CDK5RAP2, CDKN3, CDT1, CENPA, CENPE, CENPF, CENPH, CENPK, CENPL, CENPM, CENPN, CENPU, CENPV, CENPW, CEP135, CEP55, CEP78, CHAF1A, CHEK1, CIP2A, CKAP2, CKAP2L, CKAP5, CKS1B, CKS2, CLSPN, CMC2, CNTLN, COL9A1, COMMD4, COX8A, CPAP, CSE1L, CTCF, DBF4, DDX39A, DEK, DEPDC1, DHFR, DIAPH3, DLGAP5, DNAJC9, DNMT1, DSN1, DTL, DTYMK, DUT, E2F7, E2F8, ECT2, EMP2, ERH, ESCO2, EXOSC9, EZH2, FABP5, FAM111A, FANCD2, FANCI, FBLN1, FBXO5, FDPS, FEN1, FOXM1, G2E3, GGH, GINS2, GMNN, GTSE1, H1-1, H1-10, H1-2, H1-3, H1-4, H1-5, H2AC11, H2AC12, H2AC20, H2AX, H2AZ1, H2AZ2, H2BC9, H3C2, H4C3, HAT1, HELLS, HIRIP3, HJURP, HMGB1, HMGB2, HMGB3, HMGN1, HMGN2, HMGXB4, HMMR, HNRNPA2B1, HNRNPAB, HNRNPD, HNRNPH3, HNRNPR, IDH2, IFT25, INCENP, ITGB3BP, JPT1, KIF11, KIF14, KIF15, KIF18A, KIF20A, KIF20B, KIF22, KIF23, KIF2C, KIF4A, KIFC1, KNL1, KNSTRN, KPNA2, LBR, LDHA, LIG1, LMNB1, LMNB2, LSM3, LSM4, LSM5, MACROH2A1, MAD2L1, MAGOHB, MCM10, MCM7, MELK, MGME1, MIS18A, MIS18BP1, MKI67, MMS22L, MND1, MRPL51, MXD3, MYBL2, MZT1, NASP, NCAPD2, NCAPG, NCAPG2, NCAPH, NDC80, NEIL3, NEK2, NSD2, NSMCE4A, NT5DC2, NUCKS1, NUDT1, NUF2, NUP62, NUSAP1, ORC6, PBK, PCLAF, PCNA, PDS5B, PHF19, PHGDH, PIF1, PIMREG, PLK1, POLD3, PRC1, PRKDC, PRR11, PSIP1, PSMC3, PSRC1, PTGES3, PTMA, PTN, PTTG1, PXMP2, RACGAP1, RAD21, RAD51AP1, RAN, RANBP1, RFC1, RFC2, RFC3, RFC4, RHEB, RPA3, RPL39L, RRM1, RRM2, RTKN2, SAE1, SEPTIN10, SGO1, SGO2, SIVA1, SKA1, SKA2, SKA3, SMC1A, SMC2, SMC3, SMC4, SNRNP40, SNRPB, SNRPD1, SNRPD3, SNRPG, SPAG5, SPC24, SPC25, SPDL1, SRSF10, SRSF2, SRSF3, SRSF7, SSRP1, STMN1, SUPT16H, SYNE2, TACC3, TK1, TMEM106C, TMEM97, TMPO, TMSB15A, TOP2A, TPX2, TROAP, TTF2, TTK, TUBA1B, TUBA1C, TUBB, TUBB4B, TYMS, UBE2C, UBE2S, UBE2T, USP1, VRK1, XRCC2, XRCC5, YBX1, YEATS4, YWHAH, ZNF519, ZNF93, ZWINT
Column: NIHMS1634620-supplement-3.xlsx-Cluster_6-gene
Caption: of endothelial, stromal and nephron clusters in all organoid conformations (Extended Data Figure 6A–C, **Supplementary Table 3**)

Genes (185): ACTB, ANP32B, ANP32E, ARHGAP11A, ARL6IP1, ASPM, AURKA, AURKB, B2M, BANF1, BIRC5, BRD8, BUB1, BUB1B, BUB3, C12orf57, CALM2, CALM3, CBX1, CCDC167, CCDC34, CCNA2, CCNB1, CCNB2, CDC20, CDC25B, CDC25C, CDCA2, CDCA3, CDCA8, CDK1, CDK5RAP2, CDKN3, CENPA, CENPE, CENPF, CENPN, CENPW, CEP55, CEP70, CKAP2, CKAP2L, CKAP5, CKS1B, CKS2, CNTRL, COX8A, DBF4, DCTN3, DDAH2, DDX39A, DEPDC1, DLGAP5, DTYMK, DYNLL1, ECI2, ECT2, FBLN1, FOXM1, G2E3, GAS2L3, GLRX5, GNG5, GPSM2, GTSE1, H1-10, H2AX, H2AZ1, H2AZ2, HDGF, HJURP, HMGB1, HMGB2, HMGB3, HMGN2, HMGN3, HMMR, HNRNPA2B1, HNRNPH3, HNRNPM, HNRNPR, HP1BP3, HSP90B1, ILF2, INCENP, JPT1, KCTD12, KIF11, KIF14, KIF15, KIF18A, KIF20A, KIF20B, KIF22, KIF23, KIF2C, KIF4A, KIFC1, KNL1, KNSTRN, KPNA2, LBR, LDHA, LGALS1, LMNB1, LMNB2, LSM5, MAB21L1, MAB21L2, MAD2L1, MARCKS, MIS18BP1, MKI67, MND1, MORF4L2, MRPL51, MXD3, MZT1, MZT2B, NCAPD2, NCAPG, NDC80, NDE1, NDUFB4, NEK2, NUCKS1, NUDT1, NUF2, NUSAP1, PCDH18, PDGFRA, PHF19, PIF1, PIMREG, PLIN3, PLK1, PNRC2, PPP1R14B, PRC1, PRRX1, PSIP1, PSME2, PSRC1, PTMA, PTMS, PTN, PTTG1, RACGAP1, RAD21, RAN, RANGAP1, RBMX, SEPTIN7, SFPQ, SFRP2, SGO1, SGO2, SHISA3, SKA2, SMC2, SMC4, SPC25, SPDL1, SRI, SRSF3, STMN1, TACC3, TMPO, TMSB10, TMSB15A, TOP1, TOP2A, TPX2, TROAP, TTK, TUBA1B, TUBA1C, TUBB4B, TWIST1, UBB, UBC, UBE2C, UBE2S, VIM, ZWINT
Column: NIHMS1634620-supplement-3.xlsx-Cluster_7-gene
Caption: of endothelial, stromal and nephron clusters in all organoid conformations (Extended Data Figure 6A–C, **Supplementary Table 3**)

Genes (184): ALYREF, ANP32B, ATAD2, ATAD5, BARD1, BAZ1B, BLM, BRCA1, CACYBP, CARHSP1, CASP8AP2, CBX5, CCDC34, CCNE2, CDC6, CDCA7, CDK4, CDT1, CENPH, CENPK, CENPM, CENPU, CENPV, CENPW, CENPX, CHAF1A, CHCHD2, CHEK1, CKS1B, CLSPN, CMSS1, COL9A2, COMMD4, CRABP1, DCTPP1, DDX11, DEK, DHFR, DNAJC9, DNMT1, DSCC1, DSN1, DTL, DUT, E2F1, E2F7, EIF4EBP1, EMP2, ENO1, EPB41, ESCO2, EXOSC9, EZH2, FABP5, FAM111B, FANCI, FEN1, FUS, GAPDH, GCHFR, GGCT, GINS2, GMNN, H2AZ1, HAT1, HELLS, HILPDA, HMGA1, HMGB1, HMGN2, HMGXB4, HNRNPAB, HNRNPD, HNRNPF, HPF1, HSPA8, HSPD1, IFT25, ITGB3BP, KNOP1, LDHA, LIG1, LMNB1, LSM2, LSM3, LSM4, MAD2L1, MCM10, MCM2, MCM3, MCM4, MCM5, MCM6, MCM7, MIS18A, MMS22L, MND1, MSH2, MSH6, MYBL2, NAP1L1, NASP, NDUFA6, NME1, NME4, NOP56, NT5DC2, NUCLEOLIN, NUDT1, OBI1, ORC6, PA2G4, PAICS, PARP1, PCLAF, PCNA, PHGDH, PKM, POLD3, POLR3K, POP7, POSTN, PPIF, PPM1G, PRKDC, PRRX1, PSIP1, PSMC3IP, PTMA, PTN, PXMP2, RAD51AP1, RAN, RANBP1, RBBP4, RBBP8, RFC1, RFC2, RFC3, RFC4, RIF1, RMI2, RPA2, RPA3, RPL39L, RRM1, RRM2, SIVA1, SLBP, SMC1A, SMC2, SMC3, SMC4, SNRNP25, SNRPB, SNRPD1, SNRPE, SRSF2, SRSF7, SUPT16H, SVIP, SYNE2, TK1, TMEM97, TMPO, TMSB15A, TOPBP1, TPI1, TPM2, TPM3, TUBA1B, TUBB, TYMS, UBE2T, UHRF1, UNG, USP1, VRK1, WDR76, XRCC2, XRCC5, YEATS4, ZNF93, ZWINT
Column: NIHMS1634620-supplement-3.xlsx-Cluster_8-gene
Caption: of endothelial, stromal and nephron clusters in all organoid conformations (Extended Data Figure 6A–C, **Supplementary Table 3**)

Genes (75): AOPEP, AUTS2, BASP1, C1GALT1, CALD1, CAPN6, CCN1, CDC42EP5, CNMD, CNTN4, COL2A1, COL9A1, COL9A2, COL9A3, CPE, DACT1, DLK1, EBF1, EBF3, ELK3, ENPP2, FOXC1, FOXP4, FRZB, FZD8, GAS2, GCNT1, GPM6B, HMGA2, JARID2, LHX9, LMO4, LRIG3, MAB21L2, MATN4, MDFI, MECOM, MEX3B, MPPED2, NFIB, NICOL1, NUAK1, PCDH18, PHLDA1, PMP22, POMC, PRRX1, PRRX2, PTH1R, PTN, RALYL, RARG, RFLNA, RGCC, RHOBTB3, RHOJ, RND3, RPS12, RPS13, RUNX1T1, S100A10, SEMA6A, SETBP1, SFRP1, SFRP2, SOX6, SOX9, SPOCK3, TAGLN, TIMP3, TWIST1, VCAN, WNT5A, WWP2, ZFHX4
Column: NIHMS1634620-supplement-3.xlsx-Cluster_9-gene
Caption: of endothelial, stromal and nephron clusters in all organoid conformations (Extended Data Figure 6A–C, **Supplementary Table 3**)

Genes (342): ABCC6, ABHD11, ABRACL, ACAA1, ACAA2, ACAT1, ACSM3, ADAMTS16, ADAMTS5, ADGRF1, AFP, AGPAT2, AHCYL1, AIMP1, AK3, AK4, AKR1C3, ALDH1A1, ALDH6A1, AMIGO2, AMN, ANXA11, ANXA4, APOM, ARHGAP18, ARHGEF28, ARID3A, ARID5B, ARL11, ARL4C, ASAH1, ASPH, ASRGL1, ASS1, ATP5F1B, ATP5MC1, ATP5MC3, ATP5ME, ATP6V1F, AVP, B4GALT1, BCL7A, BICC1, BIN1, BKGD, BMP3, BNIP3, BORCS7, BTG1, C12orf75, C19orf33, C1QTNF12, C1QTNF3, C1orf210, CA12, CACNA2D1, CACNB4, CARMIL1, CCDC198, CCDC6, CCL14, CCNB1IP1, CCND1, CCNG1, CD24, CDK2AP2, CHCHD10, CHPT1, CISD1, CLCN5, CLDN10, CLDN19, CLDN4, CLDN6, CLDN7, CLEC18B, CLIC1, COA3, COBLL1, COX5A, COX6A1, COX7C, CPM, CRYAB, CRYL1, CRYM, CTDSPL, CTSL, CUBN, CYB5A, CYCS, CYP27A1, CYS1, DAB2, DBI, DBNDD1, DCPH1, DDT, DHCR24, DKK1, DMKN, DOK6, DPP4, DPY30, DST, DUSP9, DYNC2LI1, EBP, ECI1, EGFL7, ELF3, EMX2, ENTPD5, EPHX2, EPS8L2, ERBB3, ERBB4, FAHD1, FAM107B, FAM162A, FGD4, FGFR3, FJX1, FMO1, FXYD2, GAL3ST1, GALM, GALNT11, GCA, GIPC2, GK, GLS, GLUD1, GLYATL1, GMDS, GNAQ, GNG11, GOT1, GPRC5C, GPX3, GRB14, GSTK1, GSTO1, GSTP1, HDHD3, HES1, HGD, HIBADH, HINT1, HLA-C, HNF1B, HOOK1, HOXB7, HOXB8, HOXB9, HOXD8, HPN, HSDL2, HSPE1, IMPA2, IRX3, IRX5, ITGB8, ITM2C, ITPRID2, JUN, KCNJ15, KGD4, KIAA1217, KIF12, KIF21A, KIF9, KLF6, KLHL13, KRT18, KRT81, LAMA1, LAMB1, LAMTOR5, LDHB, LFNG, LGALS2, LGMN, LMBRD1, LRP1, LRRC19, LRRK2, MAL, MAP3K1, MAP7, MARVELD3, MDH1, MDH2, MFHAS1, MGAT4B, MGLL, MGST2, MGST3, MIA2, MINDY2, MITF, MOB3B, MPC1, MPC2, MRPL32, MSRB2, MT-ATP6, MT-CYB, MT-ND1, MT-ND2, MT-ND3, MT-ND4, MT-ND4L, MT-ND5, MT1E, MT1F, MT1G, MT1H, MT1X, MT2A, MTSS1, MYO6, MYO9A, NDUFB10, NDUFB5, NIT2, PAM, PATJ, PBLD, PDZK1, PKP4, PLAGL1, PLCXD2, PLEKHA1, PMM1, PNKD, PNP, PODXL2, POU3F3, PPA1, PPP1R14C, PRDX4, PRKAA2, PRKAB1, PRLR, PRR13, PRSS8, PSAT1, PSMA2, PSME1, PTGR1, PTPRF, RAB25, RAB29, RAB3IP, RASSF7, RDH11, RGS14, RGS9, RHOA, RHOB, RHOBTB1, RIDA, RTN4, S100A12, S100A14, SAT1, SDC4, SDHD, SEC23B, SEMA5A, SEPHS2, SERPINE2, SERPINF2, SESTD1, SGMS1, SH3YL1, SIGIRR, SIM1, SINHCAF, SLC12A1, SLC13A1, SLC16A4, SLC25A36, SLC25A4, SLC25A5, SLC27A2, SLC37A4, SLC39A5, SLC3A1, SLC44A4, SLC4A4, SLC51B, SLC5A8, SLC6A13, SMIM1, SMIM24, SNRK, SPINT1, SPP1, STARD10, STAT1, STRADB, STX3, SUCLG1, SYPL1, TCEA3, TECR, TINAG, TMEM141, TMEM150A, TMEM176A, TMEM176B, TMEM245, TMEM256, TMEM38B, TMEM47, TMPRSS4, TNFRSF12A, TRAP1, TRAPPC6A, TSPAN33, TUBB2B, TXN, TXNDC17, UGCG, UGT2B7, UGT3A1, UGT8, UNCX, UQCR11, USP18, UTRN, VAV3, VDAC1, VIL1, VMP1, WWC1, YIF1A, YPEL2, ZDHHC14, ZNF704
Column: NIHMS1634620-supplement-3.xlsx-Cluster_10-Unnamed_0
Caption: of endothelial, stromal and nephron clusters in all organoid conformations (Extended Data Figure 6A–C, **Supplementary Table 3**)

Genes (509): ABCC6, ABHD11, ABRACL, ACAA1, ACAA2, ACAT1, ACSM3, ADAMTS1, ADAMTS16, ADGRF1, AFP, AGPAT2, AHCYL1, AIG1, AIMP1, AK3, AK4, AKR1C3, ALDH1A1, ALDH6A1, AMIGO2, AMN, ANK3, ANXA11, ANXA4, AP1M2, APLP2, APOA1, APOE, APOM, APRT, ARF1, ARHGAP18, ARHGAP24, ARHGAP29, ARHGEF28, ARID3A, ARID5B, ARL1, ARL4C, ARPC3, ASAH1, ASPH, ASRGL1, ASS1, ATP1B1, ATP5F1B, ATP5F1D, ATP5IF1, ATP5MC1, ATP5MC3, ATP5ME, ATP6V0B, ATP6V1F, ATRAID, AVP, B4GALT1, BCL7A, BEX2, BICC1, BIN1, BKGD, BMP3, BNIP3, BORCS7, BSG, BTG1, C12orf75, C19orf33, C1QTNF12, C1QTNF3, C1orf210, CA12, CACNA2D1, CACNB4, CALM3, CAMK2N1, CARMIL1, CCDC198, CCNB1IP1, CCND1, CCNG1, CD151, CD164, CD24, CD46, CD9, CDH6, CDK2AP2, CDKN1C, CEBPD, CETN2, CHCHD10, CHPT1, CIB1, CISD1, CITED2, CKB, CLCN5, CLDN10, CLDN19, CLDN3, CLDN4, CLDN6, CLDN7, CLEC18A, CLEC18B, CLIC1, CLU, CMTM6, CNDP2, COA3, COBLL1, COL18A1, COL4A1, COL4A2, COMT, COX17, COX20, COX5A, COX5B, COX6A1, COX7C, CPEB4, CPM, CRYAB, CRYL1, CRYM, CRYZ, CST3, CSTB, CTDSPL, CTSL, CTXN1, CUBN, CXADR, CXXC5, CYB5A, CYBA, CYCS, CYP27A1, CYS1, CYSTM1, DAB2, DBI, DBNDD1, DCDC2, DCPH1, DDT, DHCR24, DKK1, DMKN, DNPH1, DOK6, DPP4, DPPA4, DPY30, DSEL, DSG2, DSP, DST, DSTN, DUSP9, DYNC2LI1, EBP, ECI1, EGFL7, ELF3, EMID1, EMX2, ENO1, ENTPD5, EPB41L5, EPCAM, EPHX2, EPS8L2, ERBB3, ERBB4, ERI3, ETFB, EZR, FAHD1, FAM107B, FAM162A, FGD4, FGFR3, FJX1, FKBP2, FLRT3, FMC1, FMO1, FOXC1, FRAS1, FREM2, FTL, FXYD2, GADD45A, GAL3ST1, GALM, GALNT11, GATM, GCA, GCHFR, GIPC2, GK, GLS, GLUD1, GLYATL1, GMDS, GNAQ, GNG11, GOT1, GPC3, GPRC5C, GPX3, GRB14, GSTK1, GSTO1, GSTP1, GTF2H5, GUCY1B1, HDHD3, HES1, HES4, HGD, HIBADH, HINT1, HLA-C, HLA-DMB, HMGA1, HMGCS1, HNF1B, HOOK1, HOXB7, HOXB8, HOXB9, HOXD8, HPN, HSDL2, HSPD1, HSPE1, ID4, IER3IP1, IGFBP7, IMPA2, IRX1, IRX3, IRX5, ITGB8, ITM2B, ITM2C, ITPRID2, JAG1, JUN, JUP, KCNJ15, KCNJ16, KGD4, KIAA1217, KIF12, KIF21A, KIF9, KLF6, KLHL13, KRT18, KRT19, KRT8, LAMA1, LAMB1, LAMC1, LAMTOR5, LAPTM4B, LDHB, LFNG, LGALS2, LGMN, LHX1, LMBRD1, LRP2, LRPAP1, LRRC19, LRRK2, MAL, MAP3K1, MAP7, MAPK10, MARVELD3, MDH1, MDH2, MFHAS1, MGAT4B, MGLL, MGST2, MGST3, MIA2, MICOS13, MINDY2, MITF, MOB3B, MPC1, MPC2, MRPL32, MRPL57, MSMO1, MSRB1, MSRB2, MT-ATP6, MT-CO1, MT-CO2, MT-CO3, MT-CYB, MT-ND1, MT-ND2, MT-ND3, MT-ND4, MT-ND4L, MT-ND5, MT1E, MT1F, MT1G, MT1H, MT1X, MT2A, MTSS1, MYEF2, MYL12B, MYO6, MYO9A, NDUFA5, NDUFB10, NDUFB5, NDUFC1, NEU1, NHERF1, NIT2, NPC2, NR2F6, ODC1, PAM, PARD6B, PATJ, PAWR, PAX2, PAX8, PBLD, PCBD1, PCSK1N, PDGFA, PDZK1, PERP, PGAM2, PHGDH, PKP4, PLAGL1, PLCXD2, PLEKHA1, PLEKHA5, PLOD2, PMM1, PNKD, PNP, PODXL2, PON2, POU3F3, PPA1, PPP1R14C, PPP1R16A, PPP1R1A, PPP1R9A, PRDX4, PRDX6, PRKAA2, PRKAB1, PRLR, PRR13, PRSS8, PSAP, PSAT1, PSMA2, PSME1, PTGR1, PTPN13, PTPRF, QPRT, RAB25, RAB29, RAB3IP, RASSF7, RBM47, RBPMS, RDH10, RDH11, REEP5, RGS14, RGS9, RHOA, RHOB, RHOBTB1, RIDA, RNF181, RTN3, RTN4, S100A1, S100A10, S100A13, S100A14, S100A16, SAT1, SATB2, SDC4, SDHD, SEC23B, SEMA5A, SEPHS2, SERPINE2, SERPINF2, SESTD1, SH3YL1, SIGIRR, SIM1, SINHCAF, SKAP2, SLC12A1, SLC13A1, SLC16A10, SLC16A4, SLC25A36, SLC25A4, SLC25A5, SLC27A2, SLC37A4, SLC39A5, SLC3A1, SLC44A4, SLC4A4, SLC51B, SLC5A8, SLC6A13, SMIM1, SMIM24, SMS, SNCA, SNRK, SPINT1, SPINT2, SPP1, STARD10, STAT1, STRADB, STX3, STX7, SUCLG1, SYAP1, SYNGR2, SYPL1, TCEA3, TECR, TINAG, TM7SF2, TMBIM6, TMED4, TMEM141, TMEM150A, TMEM176A, TMEM176B, TMEM205, TMEM245, TMEM256, TMEM38B, TMEM47, TMEM59, TMPRSS4, TNFRSF12A, TPI1, TRAP1, TRAPPC6A, TSPAN12, TSPAN33, TST, TSTD1, TUBB2B, TUBB4B, TXN, TXNDC17, TXNIP, UGCG, UGT2B7, UGT3A1, UGT8, UNCX, UQCR10, UQCR11, USP18, UTRN, VAMP8, VAV3, VCAN, VDAC1, VIL1, VMP1, WWC1, XBP1, YBX3, YIF1A, YPEL2, ZBTB20, ZDHHC14, ZNF704, ZNF770
Column: NIHMS1634620-supplement-3.xlsx-Cluster_10-gene
Caption: of endothelial, stromal and nephron clusters in all organoid conformations (Extended Data Figure 6A–C, **Supplementary Table 3**)

Genes (167): ABRACL, AKAP12, APLP2, APOE, ARL3, ATP2B1, BCAM, BEX2, BMP4, BMPER, BRI3, BSG, BST2, C1QTNF4, C1QTNF7, CALM2, CAMK2N1, CCDC3, CD151, CD276, CD59, CDCA7L, CDH6, CDKN1C, CENPW, CITED1, CKB, CLEC11A, CLTA, CMYA5, CNFN, CNTFR, COL1A1, COL4A2, CPNE3, CPXM1, CRIP2, CST3, CTNNB1, CTSB, CTTNBP2, CTXN1, CUX1, CXXC4, CXXC5, DAPL1, DENND5B, DLK1, DMRT3, DNAJC1, DPM3, DSP, DYNC1LI1, EPB41L5, ERP29, FOXC2, FOXD2, FRMD4B, GAREM1, GLCCI1, GLIPR2, GOLGA4, GPC3, GSTO1, GSTT2B, GYPC, HAS2, HES1, HIPK2, HLA-DQB1, HMGA2, HOMER3, HOXA10, HOXA11, HOXA3, HOXA9, HOXB9, HOXD1, HOXD11, HSP90AA1, HTR1F, ID1, ID2, ID3, ID4, IFI27L2, IFITM2, IGDCC3, ITGA8, ITM2B, ITM2C, KLHL14, KLK6, KTN1, LAPTM4B, LBH, LTBP1, LYPD1, MAP2, MEIS3, MFGE8, MMP23B, MRPL57, MSI2, MSTN, MT-CO1, MVB12A, MXD4, NECTIN2, NKAIN3, NLRP1, NPC2, NPW, NR2F1, NR2F2, NR2F6, ODC1, OGFRL1, PAWR, PAX2, PAX8, PCSK1N, PDCD4, PDGFA, PDLIM1, PEG10, PELI1, PKM, PLPPR3, PON2, PPP1R14C, PTPN13, QPRT, RBP1, RCN1, RDH10, RGS5, RSPO3, S100A1, S100A11, S100A13, SAMD11, SEPTIN11, SERPING1, SFRP1, SINHCAF, SLC39A10, SLIT2, SLIT3, SMAD9, SMCO4, SNCA, SPOCK2, SSBP4, TADA3, TANC1, TBL1XR1, TLE4, TMED9, TNNI1, TNNT1, TRABD2B, WFDC2, WT1, YBX3, ZEB2, ZNF503
Column: NIHMS1634620-supplement-3.xlsx-Cluster_11-gene
Caption: of endothelial, stromal and nephron clusters in all organoid conformations (Extended Data Figure 6A–C, **Supplementary Table 3**)

Genes (719): ABHD11, ABHD17C, ABRACL, ACAA1, ACAA2, ACADL, ACADVL, ACO2, ACSM3, ACVR1B, ADGRF1, ADGRG1, ADH5, ADI1, AFDN, AFG3L2, AGL, AGPAT2, AHCYL1, AHNAK, AIG1, AIMP2, AK3, AKAP1, AKIRIN1, ALDH1A1, ALDH6A1, AMIGO2, ANKRD34B, ANKS1A, ANXA11, ANXA2, ANXA4, AP1M2, AP2A2, APLP2, APOE, ARF1, ARHGAP24, ARHGAP29, ARHGEF35, ARID3A, ARL1, ARL4C, ARPC3, ASAH1, ASAP2, ATP10D, ATP12A, ATP1A1, ATP1B1, ATP1B3, ATP5F1B, ATP5F1C, ATP5F1D, ATP5IF1, ATP5MC1, ATP5MC3, ATP5ME, ATP5MK, ATP5PB, ATP5PD, ATP5PF, ATP6AP1, ATP6AP2, ATP6V0A4, ATP6V0B, ATP6V0E1, ATP6V1A, ATP6V1F, ATP6V1G1, ATP6V1H, ATRAID, AURKAIP1, AVP, B4GALT1, BAG1, BCAM, BICC1, BLNK, BLOC1S2, BLVRB, BMP2, BNIP3, BOLA3, BSG, BTG1, BTG2, C12orf75, C19orf33, C1orf210, CA12, CA2, CAAP1, CACNB4, CADPS2, CALB1, CALM1, CAMK2N1, CAPG, CARMIL1, CASP3, CBLB, CBR1, CBR4, CCDC198, CD151, CD24, CD2AP, CD46, CD47, CD9, CDC42EP3, CDC42SE1, CDH1, CDK2AP2, CDS1, CDV3, CEBPD, CFLAR, CGN, CHCHD10, CHCHD5, CHCHD7, CIAO2B, CIAPIN1, CIB1, CISD1, CITED2, CKB, CLCN5, CLDN19, CLDN3, CLDN4, CLDN6, CLDN7, CLDN8, CLEC11A, CLIC1, CLINT1, CMTM6, COA3, COA5, COBLL1, COL18A1, COL1A2, COL4A1, COL4A2, COL6A1, COMMD8, COMT, COMTD1, COQ9, COX14, COX17, COX4I1, COX5A, COX5B, COX6A1, COX6B1, COX6C, COX7A2, COX7B, COX7C, COX8A, COXFA4, CPEB4, CPNE3, CRACR2B, CRB3, CREG1, CRYAB, CRYL1, CRYZ, CST3, CSTB, CTSH, CXADR, CXXC5, CYB5A, CYBA, CYC1, CYCS, CYFIP2, CYP1B1, CYS1, CYSTM1, DAG1, DAZAP2, DBI, DCAF6, DCDC2, DCXR, DDT, DECR1, DEFB1, DICER1, DMAC1, DMKN, DNAJA2, DNAJC19, DNER, DNPH1, DPM3, DPY30, DSP, DSTN, DUSP15, DUSP23, DUSP9, DYNC2LI1, DYRK4, ECHS1, ECI1, EDNRB, EEF1E1, EGFL7, EIF3K, EIF4A2, ELF1, ELF3, EMC6, EMX1, EMX2, ENDOG, ENO1, ENSA, EPB41L5, EPCAM, ERBB2, ERBB4, ERICH1, ESRRG, ETFB, ETFRF1, ETNK1, EYA3, EZR, FAM162A, FAM171A1, FAM199X, FDX1, FERMT2, FKBP2, FKBP4, FMC1, FNIP2, FOLR1, FRAS1, FREM2, FUNDC1, GABARAPL1, GAL3ST1, GALNT11, GATA3, GBE1, GCA, GGCT, GHITM, GIPC1, GLRX, GLS, GNAQ, GNG11, GOT1, GPI, GPR155, GPR160, GPRC5B, GPRC5C, GRB14, GRHL2, GSPT1, GSTK1, GSTM3, GSTM4, GSTP1, GSTT2B, GTF2H5, H2AJ, HDAC1, HEBP1, HERPUD1, HIBADH, HIGD1A, HINT2, HLA-C, HLA-DMB, HMGCS2, HNF1B, HOMER2, HOOK1, HOOK2, HOXB3, HOXB6, HOXB7, HOXB8, HOXB9, HOXD1, HOXD8, HPN, HPRT1, HSDL2, HSPA5, HSPE1, ID4, IDH2, IER3, IGDCC3, IGFBP3, IGFBP7, IQCK, IQGAP1, IRF2BP2, IRF2BPL, ISOC1, ITGA2, ITM2B, ITM2C, IVNS1ABP, JTB, JUN, JUP, KCNJ1, KCNJ15, KCNJ16, KCTD1, KGD4, KIAA1217, KIF12, KIF21A, KITLG, KLF5, KLF6, KLHL13, KLHL3, KRAS, KRT18, KRT19, KRT8, LAMB1, LAMTOR2, LAMTOR5, LAP3, LDHB, LGMN, LGR4, LHX1, LIMCH1, LITAF, LLGL2, LMAN2, LMBRD1, LRPAP1, LYPLA1, MAL, MAL2, MAP7, MARCHF11, MARVELD2, MCCD1, MCRIP2, MCUR1, MDH1, MDH2, MECOM, METRNL, MFHAS1, MGLL, MGST3, MICOS10, MICOS13, MINDY2, MITF, MLF1, MMP24OS, MOB3B, MOCS2, MPC1, MPC2, MRPL12, MRPL13, MRPL15, MRPL2, MRPL33, MRPL34, MRPL41, MRPL57, MRPS12, MRPS18B, MT-ATP6, MT-ATP8, MT-CO1, MT-CO2, MT-CO3, MT-CYB, MT-ND1, MT-ND2, MT-ND3, MT-ND4, MT-ND4L, MT-ND5, MTCH2, MTHFD2L, MTLN, MTR, MTSS1, MTURN, MTX2, MUC1, MYL12B, MYO6, NAA20, NAALADL2, NAPA, NARS1, NAT14, NAXE, NDFIP1, NDRG1, NDUFA1, NDUFA12, NDUFA2, NDUFA3, NDUFA5, NDUFA6, NDUFA8, NDUFA9, NDUFAB1, NDUFB1, NDUFB10, NDUFB2, NDUFB3, NDUFB4, NDUFB5, NDUFB7, NDUFB8, NDUFB9, NDUFS5, NDUFS6, NDUFS7, NDUFS8, NDUFV1, NDUFV2, NDUFV3, NEDD9, NEFL, NEFM, NFATC3, NICOL1, NOP10, NPC2, NR2F6, NT5C, NUDT4, OCIAD2, OCLN, ORMDL2, P4HTM, PARD6B, PATJ, PAWR, PAX2, PAX8, PCBD1, PCMTD1, PDE3B, PDHA1, PDHB, PDK4, PDXK, PERP, PFKL, PFN2, PGK1, PHGDH, PHPT1, PHYH, PIK3C2A, PIK3R1, PKM, PKP4, PLAU, PLCXD2, PLEKHA1, PLEKHA5, PLEKHB2, PLPPR1, PLSCR1, PNKD, PNP, POLR2L, POU3F3, PPARGC1A, PPCS, PPDPF, PPIC, PPIF, PPP1CA, PRCP, PRDX6, PRKAG2, PRMT2, PROX1, PRPS2, PRR13, PRR15L, PRR35, PRSS35, PRSS8, PSAP, PSAT1, PTBP3, PTGR1, PTPN13, PTPRF, PTTG1IP, QPRT, RAB11FIP2, RAB25, RAB3IP, RABAC1, RALBP1, RARRES2, RASGRP1, RASSF7, RBM47, RBPMS, RDH10, RDH11, REEP5, REXO2, RGL3, RHBG, RHOA, RHOB, RNF43, RPAIN, RPN2, RTN4, S100A1, S100A10, S100A11, S100A13, S100A14, S100A16, S100A4, S100A6, SALL3, SAT1, SBDS, SCIN, SCNN1A, SCOC, SCP2, SCPEP1, SCUBE3, SDC4, SDHA, SDHAF3, SDHB, SDHC, SDHD, SELENOS, SELENOT, SEPHS2, SEPTIN11, SERPINA5, SERPINE2, SH3GLB2, SH3RF1, SH3YL1, SIGIRR, SIM1, SKAP2, SLC12A2, SLC14A2, SLC20A1, SLC25A11, SLC25A39, SLC25A4, SLC25A5, SLC25A6, SLC2A11, SLC38A4, SLC3A2, SLC44A2, SLC4A4, SLC7A8, SLIT2, SMIM1, SMIM14, SMIM24, SMIM30, SMTNL2, SNRK, SNRPN, SNX2, SNX29, SPCS3, SPINT1, SPINT2, SPP1, SPTLC2, SPTSSA, ST14, STARD10, STX3, STXBP3, SUCLA2, SUCLG1, SULT1C2, SURF2, SYMPK, SYNGR2, SYPL1, SYTL2, TACSTD2, TAGLN2, TAX1BP1, TBX3, TECR, TEX264, TFAP2A, TFAP2B, TFCP2L1, TFPI2, TGOLN2, THAP4, TIMM17A, TLCD1, TM7SF2, TMBIM6, TMED3, TMED4, TMEM123, TMEM141, TMEM147, TMEM176A, TMEM176B, TMEM205, TMEM213, TMEM245, TMEM37, TMEM38B, TMEM50A, TMEM52B, TMEM59, TMEM72, TMEM9B, TMPRSS2, TMPRSS4, TNFRSF12A, TOM1L1, TOX3, TPD52, TPD52L1, TPI1, TPST1, TPST2, TRAM1, TRAPPC6A, TRPT1, TSC22D1, TSC22D2, TSPAN1, TSPAN33, TST, TSTD1, TUBA1C, TUBA4A, TUBB2A, TUBB2B, TUFM, TXN, UBAC2, UBE2G2, UCP2, UGT8, UNC50, UPP1, UQCC5, UQCR10, UQCR11, UQCRB, UQCRC1, UQCRC2, UQCRFS1, UQCRH, UQCRQ, USP53, UTRN, VAMP2, VAMP8, VAPA, VAV3, VDAC1, VDAC2, VPS25, VPS35, VWA1, WDFY2, WFDC2, WFIKKN1, WSB1, WWC1, XBP1, YBX3, YPEL5, YWHAB, ZDHHC12, ZDHHC3, ZFHX3, ZFP36L2, ZFYVE16, ZFYVE21, ZNF385D, ZNF503, ZNF704
Column: NIHMS1634620-supplement-3.xlsx-Cluster_12-gene
Caption: of endothelial, stromal and nephron clusters in all organoid conformations (Extended Data Figure 6A–C, **Supplementary Table 3**)

Paper: PMC7855371 (part 4 of 5)
